Paper: PMC7755667 (part 2 of 2)
Source: Rummagene, which extracts columns of genes from supplementary tables. Genes are given as human symbols even where the study used another organism, and not in the table's order.

Column: mr-31-27-s001.xlsx-Table_S2-HALLMARK_MYC_TARGETS_V1
Genes (199): ABCE1 ACP1 AIMP2 AP3S1 APEX1 BUB3 C1QBP CAD CANX CBX3 CCNA2 CCT2 CCT3 CCT4 CCT5 CCT7 CDC20 CDC45 CDK2 CDK4 CLNS1A CNBP COPS5 COX5A CSTF2 CTPS1 CUL1 CYC1 DDX18 DDX21 DEK DHX15 DUT EEF1B2 EIF1AX EIF2S1 EIF2S2 EIF3B EIF3D EIF3J EIF4A1 EIF4E EIF4G2 EIF4H EPRS1 ERH ETF1 EXOSC7 FAM120A FBL G3BP1 GLO1 GNL3 GOT2 GSPT1 H2AZ1 HDAC2 HDDC2 HDGF HNRNPA1 HNRNPA2B1 HNRNPA3 HNRNPC HNRNPD HNRNPR HNRNPU HPRT1 HSP90AB1 HSPD1 HSPE1 IARS1 IFRD1 ILF2 IMPDH2 KARS1 KPNA2 KPNB1 LDHA LSM2 LSM7 MAD2L1 MCM2 MCM4 MCM5 MCM6 MCM7 MRPL23 MRPL9 MRPS18B MYC NAP1L1 NCBP1 NCBP2 NDUFAB1 NHP2 NME1 NOLC1 NOP16 NOP56 NPM1 ODC1 ORC2 PA2G4 PABPC1 PABPC4 PCBP1 PCNA PGK1 PHB1 PHB2 POLD2 POLE3 PPIA PPM1G PRDX3 PRDX4 PRPF31 PRPS2 PSMA1 PSMA2 PSMA4 PSMA6 PSMA7 PSMB2 PSMB3 PSMC4 PSMC6 PSMD1 PSMD14 PSMD3 PSMD7 PSMD8 PTGES3 PWP1 RACK1 RAD23B RAN RANBP1 RFC4 RNPS1 RPL14 RPL18 RPL22 RPL34 RPLP0 RPS10 RPS2 RPS3 RPS5 RPS6 RRM1 RRP9 RSL1D1 RUVBL2 SERBP1 SET SF3A1 SF3B3 SLC25A3 SMARCC1 SNRPA SNRPA1 SNRPB2 SNRPD1 SNRPD2 SNRPD3 SNRPG SRM SRPK1 SRSF1 SRSF2 SRSF3 SRSF7 SSB SSBP1 STARD7 SYNCRIP TARDBP TCP1 TFDP1 TOMM70 TRA2B TRIM28 TUFM TXNL4A TYMS U2AF1 UBA2 UBE2E1 UBE2L3 USP1 VBP1 VDAC1 VDAC3 XPO1 XPOT XRCC6 YWHAE YWHAQ

Column: mr-31-27-s001.xlsx-Table_S2-HALLMARK_MYC_TARGETS_V2
Genes (58): AIMP2 BYSL CBX3 CDK4 DCTPP1 DDX18 DUSP2 EXOSC5 FARSA FASTKD4 GNL3 GRWD1 HK2 HSPD1 HSPE1 IMP4 IPO4 LAS1L MAP3K6 MCM4 MCM5 MPHOSPH10 MRTO4 MYBBP1A MYC NDUFAF4 NIP7 NOC4L NOLC1 NOP16 NOP2 NOP56 NPM1 PA2G4 PES1 PHB1 PLK1 PLK4 PPAN PPRC1 PRMT3 PUS1 RABEPK RCL1 RRP12 RRP9 SLC19A1 SLC29A2 SORD SRM SUPV3L1 TCOF1 TFB2M TMEM97 UNG UTP20 WDR43 WDR74

Column: mr-31-27-s001.xlsx-Table_S2-HALLMARK_EPITHELIAL_MESENCHYMAL_TRANSITION
Genes (200): ABI3BP ACTA2 ADAM12 ANPEP APLP1 AREG BASP1 BDNF BGN BMP1 CADM1 CALD1 CALU CAP2 CAPG CCN1 CCN2 CD44 CD59 CDH11 CDH2 CDH6 COL11A1 COL12A1 COL16A1 COL1A1 COL1A2 COL3A1 COL4A1 COL4A2 COL5A1 COL5A2 COL5A3 COL6A2 COL6A3 COL7A1 COL8A2 COLGALT1 COMP COPA CRLF1 CTHRC1 CXCL1 CXCL12 CXCL6 CXCL8 DAB2 DCN DKK1 DPYSL3 DST ECM1 ECM2 EDIL3 EFEMP2 ELN EMP3 ENO2 FAP FAS FBLN1 FBLN2 FBLN5 FBN1 FBN2 FERMT2 FGF2 FLNA FMOD FN1 FOXC2 FSTL1 FSTL3 FUCA1 FZD8 GADD45A GADD45B GAS1 GEM GJA1 GLIPR1 GPC1 GPX7 GREM1 HTRA1 ID2 IGFBP2 IGFBP3 IGFBP4 IL15 IL32 IL6 INHBA ITGA2 ITGA5 ITGAV ITGB1 ITGB3 ITGB5 JUN LAMA1 LAMA2 LAMA3 LAMC1 LAMC2 LGALS1 LOX LOXL1 LOXL2 LRP1 LRRC15 LUM MAGEE1 MATN2 MATN3 MCM7 MEST MFAP5 MGP MMP1 MMP14 MMP2 MMP3 MSX1 MXRA5 MYL9 MYLK NID2 NNMT NOTCH2 NT5E NTM OXTR P3H1 PCOLCE PCOLCE2 PDGFRB PDLIM4 PFN2 PLAUR PLOD1 PLOD2 PLOD3 PMEPA1 PMP22 POSTN PPIB PRRX1 PRSS2 PTHLH PTX3 PVR QSOX1 RGS4 RHOB SAT1 SCG2 SDC1 SDC4 SERPINE1 SERPINE2 SERPINH1 SFRP1 SFRP4 SGCB SGCD SGCG SLC6A8 SLIT2 SLIT3 SNAI2 SNTB1 SPARC SPOCK1 SPP1 TAGLN TFPI2 TGFB1 TGFBI TGFBR3 TGM2 THBS1 THBS2 THY1 TIMP1 TIMP3 TNC TNFAIP3 TNFRSF11B TNFRSF12A TPM1 TPM2 TPM4 VCAM1 VCAN VEGFA VEGFC VIM WIPF1 WNT5A

Column: mr-31-27-s001.xlsx-Table_S2-HALLMARK_INFLAMMATORY_RESPONSE
Genes (200): ABCA1 ABI1 ACVR1B ACVR2A ADGRE1 ADM ADORA2B ADRM1 AHR APLNR AQP9 ATP2A2 ATP2B1 ATP2C1 AXL BDKRB1 BEST1 BST2 BTG2 C3AR1 C5AR1 CALCRL CCL17 CCL2 CCL20 CCL22 CCL24 CCL5 CCL7 CCR7 CCRL2 CD14 CD40 CD48 CD55 CD69 CD70 CD82 CDKN1A CHST2 CLEC5A CMKLR1 CSF1 CSF3 CSF3R CX3CL1 CXCL10 CXCL11 CXCL6 CXCL8 CXCL9 CXCR6 CYBB DCBLD2 EBI3 EDN1 EIF2AK2 EMP3 EREG F3 FFAR2 FPR1 FZD5 GABBR1 GCH1 GNA15 GNAI3 GP1BA GPC3 GPR132 GPR183 HAS2 HBEGF HIF1A HPN HRH1 ICAM1 ICAM4 ICOSLG IFITM1 IFNAR1 IFNGR2 IL10 IL10RA IL12B IL15 IL15RA IL18 IL18R1 IL18RAP IL1A IL1B IL1R1 IL2RB IL4R IL6 IL7R INHBA IRAK2 IRF1 IRF7 ITGA5 ITGB3 ITGB8 KCNA3 KCNJ2 KCNMB2 KIF1B KLF6 LAMP3 LCK LCP2 LDLR LIF LPAR1 LTA LY6E LYN MARCO MEFV MEP1A MET MMP14 MSR1 MXD1 MYC NAMPT NDP NFKB1 NFKBIA NLRP3 NMI NMUR1 NOD2 NPFFR2 OLR1 OPRK1 OSM OSMR P2RX4 P2RX7 P2RY2 PCDH7 PDE4B PDPN PIK3R5 PLAUR PROK2 PSEN1 PTAFR PTGER2 PTGER4 PTGIR PTPRE PVR RAF1 RASGRP1 RELA RGS1 RGS16 RHOG RIPK2 RNF144B ROS1 RTP4 SCARF1 SCN1B SELE SELENOS SELL SEMA4D SERPINE1 SGMS2 SLAMF1 SLC11A2 SLC1A2 SLC28A2 SLC31A1 SLC31A2 SLC4A4 SLC7A1 SLC7A2 SPHK1 SRI STAB1 TACR1 TACR3 TAPBP TIMP1 TLR1 TLR2 TLR3 TNFAIP6 TNFRSF1B TNFRSF9 TNFSF10 TNFSF15 TNFSF9 TPBG VIP

Column: mr-31-27-s001.xlsx-Table_S2-HALLMARK_XENOBIOTIC_METABOLISM
Genes (200): ABCC2 ABCC3 ABCD2 ABHD6 ACO2 ACOX1 ACOX2 ACOX3 ACP1 ACP2 ACSM1 ADH1C ADH5 ADH7 AHCY AKR1C2 AKR1C3 ALAS1 ALDH2 ALDH3A1 ALDH9A1 ANGPTL3 AOX1 AP4B1 APOE AQP9 ARG1 ARG2 ARPP19 ASL ATOH8 ATP2A2 BCAR1 BCAT1 BLVRB BPHL CA2 CASP6 CAT CBR1 CCL25 CD36 CDA CDO1 CES1 CFB CNDP2 COMT CROT CRP CSAD CYB5A CYFIP2 CYP17A1 CYP1A1 CYP1A2 CYP26A1 CYP27A1 CYP2C18 CYP2E1 CYP2J2 CYP2S1 CYP4F2 DCXR DDAH2 DDC DDT DHPS DHRS1 DHRS7 ECH1 ELOVL5 ENPEP ENTPD5 EPHA2 EPHX1 ESR1 ETFDH ETS2 F10 F11 FABP1 FAH FAS FBLN1 FBP1 FETUB FMO1 FMO3 G6PC1 GABARAPL1 GAD1 GART GCH1 GCKR GCLC GCNT2 GNMT GSR GSS GSTA3 GSTM4 GSTO1 GSTT2 HACL1 HES6 HGFAC HMOX1 HNF4A HPRT1 HRG HSD11B1 HSD17B2 ID2 IDH1 IGF1 IGFBP1 IGFBP4 IL1R1 IRF8 ITIH1 ITIH4 JUP KARS1 KYNU LCAT LEAP2 LONP1 LPIN2 MAN1A1 MAOA MARCHF6 MBL2 MCCC2 MPP2 MT2A MTHFD1 NDRG2 NFS1 NINJ1 NMT1 NPC1 NQO1 PAPSS2 PC PDK4 PDLIM5 PEMT PGD PGRMC1 PINK1 PLG PMM1 POR PPARD PROS1 PSMB10 PTGDS PTGES PTGES3 PTGR1 PTS PYCR1 RAP1GAP RBP4 REG1A RETSAT SAR1B SERPINA6 SERPINE1 SERTAD1 SHMT2 SLC12A4 SLC1A5 SLC22A1 SLC35B1 SLC35D1 SLC46A3 SLC6A12 SLC6A6 SMOX SPINT2 SSR3 TAT TDO2 TGFB2 TKFC TMBIM6 TMEM176B TMEM97 TNFRSF1A TPST1 TTPA TYR UGDH UPB1 UPP1 VNN1 VTN XDH

Column: mr-31-27-s001.xlsx-Table_S2-HALLMARK_FATTY_ACID_METABOLISM
Genes (157): AADAT ACAA1 ACAA2 ACADL ACADM ACADS ACADVL ACAT2 ACO2 ACOT2 ACOT8 ACOX1 ACSL1 ACSL4 ACSL5 ACSM3 ACSS1 ADH1C ADH7 ADIPOR2 ADSL ALAD ALDH1A1 ALDH3A1 ALDH3A2 ALDH9A1 ALDOA AOC3 APEX1 AQP7 AUH BCKDHB BLVRA BMPR1B BPHL CA2 CA4 CA6 CBR1 CBR3 CD1D CD36 CEL CIDEA CPOX CPT1A CPT2 CRAT CRYZ CYP1A1 CYP4A11 CYP4A22 D2HGDH DECR1 DHCR24 DLD DLST ECH1 ECHS1 ECI1 ECI2 EHHADH ELOVL5 ENO2 ENO3 EPHX1 ERP29 ETFDH FABP1 FABP2 FASN FH FMO1 G0S2 GABARAPL1 GAD2 GAPDHS GCDH GLUL GPD1 GPD2 GRHPR GSTZ1 H2AZ1 HADH HADHB HAO2 HCCS HIBCH HMGCL HMGCS1 HMGCS2 HPGD HSD17B10 HSD17B11 HSD17B4 HSD17B7 HSDL2 HSP90AA1 HSPH1 IDH1 IDH3B IDH3G IDI1 IL4I1 INMT KMT5A LDHA LGALS1 LTC4S MAOA MCEE MDH1 MDH2 ME1 METAP1 MGLL MIF MIX23 MLYCD NBN NCAPH2 NSDHL NTHL1 ODC1 OSTC PCBD1 PDHA1 PDHB PPARA PRDX6 PSME1 PTPRG PTS RAP1GDS1 RDH11 RDH16 REEP6 RETSAT S100A10 SDHA SDHC SDHD SERINC1 SLC22A5 SMS SUCLA2 SUCLG1 SUCLG2 TDO2 TP53INP2 UBE2L6 UGDH UROD UROS VNN1 YWHAH

Column: mr-31-27-s001.xlsx-Table_S2-HALLMARK_OXIDATIVE_PHOSPHORYLATION
Genes (200): ABCB7 ACAA1 ACAA2 ACADM ACADSB ACADVL ACAT1 ACO2 AFG3L2 AIFM1 ALAS1 ALDH6A1 ATP1B1 ATP5F1A ATP5F1B ATP5F1C ATP5F1D ATP5F1E ATP5MC1 ATP5MC2 ATP5MC3 ATP5ME ATP5MF ATP5MG ATP5PB ATP5PD ATP5PF ATP5PO ATP6AP1 ATP6V0B ATP6V0C ATP6V0E1 ATP6V1C1 ATP6V1D ATP6V1E1 ATP6V1F ATP6V1G1 ATP6V1H BAX BCKDHA BDH2 CASP7 COX10 COX11 COX15 COX17 COX4I1 COX5A COX5B COX6A1 COX6B1 COX6C COX7A2 COX7A2L COX7B COX7C COX8A COXFA4 CPT1A CS CYB5A CYB5R3 CYC1 CYCS DECR1 DLAT DLD DLST ECH1 ECHS1 ECI1 ETFA ETFB ETFDH FDX1 FH FXN GLUD1 GOT2 GPI GPX4 GRPEL1 HADHA HADHB HCCS HSD17B10 HSPA9 HTRA2 IDH1 IDH2 IDH3A IDH3B IDH3G IMMT ISCA1 ISCU LDHA LDHB LRPPRC MAOB MDH1 MDH2 MFN2 MGST3 MPC1 MRPL11 MRPL15 MRPL34 MRPL35 MRPS11 MRPS12 MRPS15 MRPS22 MRPS30 MTRF1 MTRR MTX2 NDUFA1 NDUFA2 NDUFA3 NDUFA5 NDUFA6 NDUFA7 NDUFA8 NDUFA9 NDUFAB1 NDUFB1 NDUFB2 NDUFB3 NDUFB4 NDUFB5 NDUFB6 NDUFB7 NDUFB8 NDUFC1 NDUFC2 NDUFS1 NDUFS2 NDUFS3 NDUFS4 NDUFS6 NDUFS7 NDUFS8 NDUFV1 NDUFV2 NNT NQO2 OAT OGDH OPA1 OXA1L PDHA1 PDHB PDHX PDK4 PDP1 PHB2 PHYH PMPCA POLR2F POR PRDX3 RETSAT RHOT1 RHOT2 SDHA SDHB SDHC SDHD SLC25A11 SLC25A12 SLC25A20 SLC25A3 SLC25A4 SLC25A5 SLC25A6 SUCLA2 SUCLG1 SUPV3L1 SURF1 TCIRG1 TIMM10 TIMM13 TIMM17A TIMM50 TIMM8B TIMM9 TOMM22 TOMM70 UQCR10 UQCR11 UQCRB UQCRC1 UQCRC2 UQCRFS1 UQCRH UQCRQ VDAC1 VDAC2 VDAC3

Column: mr-31-27-s001.xlsx-Table_S2-HALLMARK_GLYCOLYSIS
Genes (198): ABCB6 ADORA2B AGL AGRN AK3 AK4 AKR1A1 ALDH7A1 ALDH9A1 ALDOA ALDOB ALG1 ANG ANGPTL4 ANKZF1 ARPP19 ARTN AURKA B3GALT6 B3GAT1 B3GAT3 B3GNT3 B4GALT1 B4GALT2 B4GALT4 B4GALT7 BIK BPNT1 CACNA1H CAPN5 CASP6 CD44 CDK1 CENPA CHPF CHPF2 CHST1 CHST12 CHST2 CHST4 CHST6 CITED2 CLDN3 CLDN9 CLN6 COG2 COL5A1 COPB2 CTH CXCR4 CYB5A DCN DDIT4 DEPDC1 DLD DPYSL4 DSC2 ECD EFNA3 EGFR EGLN3 ELF3 ENO1 ENO2 ERO1A EXT1 EXT2 FAM162A FBP2 FKBP4 FUT8 G6PD GAL3ST1 GALE GALK1 GALK2 GAPDHS GCLC GFPT1 GFUS GLCE GLRX GMPPA GMPPB GNE GNPDA1 GOT1 GOT2 GPC1 GPC3 GPC4 GPR87 GUSB GYS1 GYS2 HAX1 HDLBP HK2 HMMR HOMER1 HS2ST1 HS6ST2 HSPA5 IDH1 IDUA IER3 IGFBP3 IL13RA1 IRS2 ISG20 KDELR3 KIF20A KIF2A LCT LDHA LDHC LHPP LHX9 MDH1 MDH2 ME1 ME2 MED24 MERTK MET MIF MIOX MPI MXI1 NANP NASP NDST3 NDUFV3 NSDHL NT5E P4HA1 P4HA2 PAM PAXIP1 PC PDK3 PFKFB1 PFKP PGAM1 PGAM2 PGK1 PGM2 PHKA2 PKM PKP2 PLOD1 PLOD2 PMM2 POLR3K PPFIA4 PPIA PPP2CB PRPS1 PSMC4 PYGB PYGL QSOX1 RARS1 RBCK1 RPE RRAGD SAP30 SDC1 SDC2 SDC3 SDHC SLC16A3 SLC25A10 SLC25A13 SLC35A3 SLC37A4 SOD1 SOX9 SPAG4 SRD5A3 STC1 STC2 STMN1 TALDO1 TFF3 TGFA TGFBI TKTL1 TPBG TPI1 TPST1 TXN UGP2 VCAN VEGFA VLDLR XYLT2 ZNF292

Column: mr-31-27-s001.xlsx-Table_S2-HALLMARK_REACTIVE_OXYGEN_SPECIES_PATHWAY
Genes (49): ABCC1 ATOX1 CAT CDKN2D EGLN2 ERCC2 FES FTL G6PD GCLC GCLM GLRX GLRX2 GPX3 GPX4 GSR HHEX HMOX2 IPCEF1 JUNB LAMTOR5 LSP1 MBP MGST1 MPO MSRA NDUFA6 NDUFB4 NDUFS2 NQO1 OXSR1 PDLIM1 PFKP PRDX1 PRDX2 PRDX4 PRDX6 PRNP PTPA SBNO2 SCAF4 SELENOS SOD1 SOD2 SRXN1 STK25 TXN TXNRD1 TXNRD2

Column: mr-31-27-s001.xlsx-Table_S2-HALLMARK_P53_PATHWAY
Genes (199): ABAT ABCC5 ABHD4 ACVR1B ADA AEN AK1 ALOX15B ANKRA2 APAF1 APP ATF3 BAIAP2 BAK1 BAX BLCAP BMP2 BTG1 BTG2 CASP1 CCND2 CCND3 CCNG1 CCNK CCP110 CD81 CD82 CDH13 CDK5R1 CDKN1A CDKN2A CDKN2AIP CDKN2B CEBPA CGRRF1 CLCA2 COQ8A CSRNP2 CTSD CTSF CYFIP2 DCXR DDB2 DDIT3 DDIT4 DEF6 DGKA DNTTIP2 DRAM1 EI24 ELP1 EPHA2 EPHX1 EPS8L2 ERCC5 F2R FAM162A FAS FBXW7 FDXR FGF13 FOS FOXO3 FUCA1 GADD45A GLS2 GM2A GPX2 H1-2 H2AC25 H2AJ HBEGF HDAC3 HEXIM1 HINT1 HMOX1 HRAS HSPA4L IER3 IER5 IFI30 IL1A INHBB IP6K2 IRAG2 IRAK1 ISCU ITGB4 JAG2 JUN KIF13B KLF4 KLK8 KRT17 LDHB LIF MAPKAPK3 MDM2 MKNK2 MXD1 MXD4 NDRG1 NHLH2 NINJ1 NOL8 NOTCH1 NUDT15 NUPR1 OSGIN1 PCNA PDGFA PERP PHLDA3 PIDD1 PITPNC1 PLK2 PLK3 PLXNB2 PMM1 POLH POM121 PPM1D PPP1R15A PRKAB1 PRMT2 PROCR PTPN14 PTPRE RAB40C RACK1 RAD51C RAD9A RALGDS RAP2B RB1 RCHY1 RETSAT RGS16 RHBDF2 RNF19B RPL18 RPL36 RPS12 RPS27L RRAD RRP8 RXRA S100A10 S100A4 SAT1 SDC1 SEC61A1 SERPINB5 SERTAD3 SESN1 SFN SLC19A2 SLC35D1 SLC3A2 SLC7A11 SOCS1 SP1 SPHK1 ST14 STEAP3 STOM TAP1 TAX1BP3 TCHH TCN2 TGFA TGFB1 TM4SF1 TM7SF3 TNFSF9 TNNI1 TOB1 TP53 TP63 TPD52L1 TPRKB TRAF4 TRAFD1 TRIAP1 TRIB3 TSC22D1 TSPYL2 TXNIP UPP1 VAMP8 VDR VWA5A WRAP73 WWP1 XPC ZBTB16 ZFP36L1 ZMAT3 ZNF365

Column: mr-31-27-s001.xlsx-Table_S2-HALLMARK_UV_RESPONSE_UP
Genes (158): ABCB1 ACAA1 AGO2 ALAS1 ALDOA AMD1 AP2S1 APOM AQP3 ARRB2 ASNS ATF3 ATP6V1C1 ATP6V1F BAK1 BCL2L11 BID BMP2 BSG BTG1 BTG2 BTG3 C4BPB CA2 CASP3 CCK CCND3 CCNE1 CDC34 CDC5L CDK2 CDKN1C CDKN2B CDO1 CEBPG CHKA CHRNA5 CLCN2 CLTB CNP COL2A1 CREG1 CTSV CXCL2 CYB5B CYB5R1 CYP1A1 DDX21 DGAT1 DLG4 DNAJA1 DNAJB1 E2F5 EIF2S3 EIF5 ENO2 EPCAM EPHX1 FEN1 FGF18 FKBP4 FMO1 FOS FOSB FURIN GAL GCH1 GGH GLS GPX3 GRINA GRPEL1 H2AX HLA-F HMOX1 HNRNPU HSPA13 HSPA2 HTR7 HYAL2 ICAM1 IGFBP2 IL6 IL6ST IRF1 JUNB KCNH2 KLHDC3 LHX2 LYN MAOA MAPK8IP2 MARK2 MGAT1 MMP14 MRPL23 MSX1 NAT1 NFKBIA NKX2-5 NPTX2 NPTXR NR4A1 NTRK3 NUP58 NXF1 OLFM1 ONECUT1 PARP2 PDAP1 PDLIM3 PLCL1 POLE3 POLG2 POLR2H PPAT PPIF PPP1R2 PPT1 PRKACA PRKCD PRPF3 PSMC3 PTPRD RAB27A RASGRP1 RET RFC4 RHOB RPN1 RRAD RXRB SELENOW SHOX2 SIGMAR1 SLC25A4 SLC6A12 SLC6A8 SOD2 SPR SQSTM1 STARD3 STIP1 STK25 SULT1A1 TACR3 TAP1 TARS1 TCHH TFRC TGFBRAP1 TMBIM6 TST TUBA4A TYRO3 UROD WIZ YKT6

Column: mr-31-27-s001.xlsx-Table_S2-HALLMARK_UV_RESPONSE_DN
Genes (143): ABCC1 ACVR2A ADD3 ADGRL2 ADORA2B AGGF1 AKT3 AMPH ANXA2 ANXA4 APBB2 ARHGEF9 ATP2B1 ATP2B4 ATP2C1 ATRN ATRX ATXN1 BCKDHB BDNF BHLHE40 BMPR1A CACNA1A CAP2 CAV1 CCN1 CDC42BPA CDK13 CDKN1B CDON CELF2 CITED2 COL11A1 COL1A1 COL1A2 COL3A1 COL5A2 DAB2 DBP DDAH1 DLC1 DLG1 DMAC2L DUSP1 DYRK1A EFEMP1 ERBB2 F3 FBLN5 FHL2 FYN FZD2 GCNT1 GJA1 GRK5 HAS2 ICA1 ID1 IGF1R IGFBP5 INPP4B INSIG1 IRS1 ITGB3 KALRN KCNMA1 KIT LAMC1 LDLR LPAR1 LTBP1 MAGI2 MAP1B MAP2K5 MAPK14 MET MGLL MGMT MIOS MMP16 MRPS31 MT1E MTA1 MYC NEK7 NFIB NFKB1 NIPBL NOTCH2 NR1D2 NR3C1 NRP1 PDGFRB PDLIM5 PEX14 PHF3 PIAS3 PIK3CD PIK3R3 PLCB4 PLPP3 PMP22 PPARG PRDM2 PRKAR2B PRKCA PRKCE PTEN PTGFR PTPRM RASA2 RBPMS RGS4 RND3 RUNX1 RXRA SCAF8 SCHIP1 SCN8A SDC2 SERPINE1 SFMBT1 SIPA1L1 SLC67A1 SLC7A1 SMAD3 SMAD7 SNAI2 SPOP SRI SYNE1 SYNJ2 TENT4A TFPI TGFBR2 TGFBR3 TJP1 TOGARAM1 VAV2 VLDLR WDR37 YTHDC1 ZMIZ1

Column: mr-31-27-s001.xlsx-Table_S2-HALLMARK_ANGIOGENESIS
Genes (36): APOH APP CCND2 COL3A1 COL5A2 CXCL6 FGFR1 FSTL1 ITGAV JAG1 JAG2 KCNJ8 LPL LRPAP1 LUM MSX1 NRP1 OLR1 PDGFA PF4 PGLYRP1 POSTN PRG2 PTK2 S100A4 SERPINA5 SLCO2A1 SPP1 STC1 THBD TIMP1 TNFRSF21 VAV2 VCAN VEGFA VTN

Column: mr-31-27-s001.xlsx-Table_S2-HALLMARK_HEME_METABOLISM
Genes (196): ABCB6 ABCG2 ACKR1 ACP5 ACSL6 ADD1 ADD2 ADIPOR1 AGPAT4 AHSP ALAD ALAS2 ALDH1L1 ALDH6A1 ANK1 AQP3 ARHGEF12 ARL2BP ASNS ATG4A ATP6V0A1 BACH1 BCAM BLVRA BLVRB BMP2K BNIP3L BPGM BSG BTG2 BTRC C3 CA1 CA2 CAST CAT CCDC28A CCND3 CDC27 CIRSR CLCN3 CLIC2 CPOX CTNS CTSB CTSE DAAM1 DCAF10 DCAF11 DCUN1D1 DMTN E2F2 EIF2AK1 ELL2 ENDOD1 EPB41 EPB42 EPOR ERMAP EZH1 FBXO34 FBXO7 FBXO9 FECH FN3K FOXJ2 FOXO3 FTCD GAPVD1 GATA1 GCLC GCLM GDE1 GLRX5 GMPS GYPA GYPB GYPC GYPE H1-0 H4C3 HAGH HBB HBD HBQ1 HBZ HDGF HEBP1 HMBS HTATIP2 HTRA2 ICAM4 IGSF3 ISCA1 KAT2B KDM7A KEL KHNYN KLF1 KLF3 LAMP2 LMO2 LPIN2 LRP10 MAP2K3 MARCHF2 MARCHF8 MARK3 MBOAT2 MFHAS1 MGST3 MINPP1 MKRN1 MOCOS MOSPD1 MPP1 MXI1 MYL4 NARF NCOA4 NEK7 NFE2 NFE2L1 NNT NR3C1 NUDT4 OPTN OSBP2 P4HA2 PC PDZK1IP1 PICALM PIGQ PPOX PPP2R5B PRDX2 PSMD9 RAD23A RANBP10 RAP1GAP RBM38 RBM5 RCL1 RHAG RHCE RHD RIOK3 RNF123 RNF19A SDCBP SEC14L1 SELENBP1 SIDT2 SLC10A3 SLC11A2 SLC22A4 SLC25A37 SLC25A38 SLC2A1 SLC30A1 SLC30A10 SLC4A1 SLC66A2 SLC6A8 SLC6A9 SLC7A11 SMOX SNCA SPTA1 SPTB SYNJ1 TAL1 TCEA1 TENT5C TFDP2 TFRC TMCC2 TMEM9B TNRC6B TNS1 TOP1 TRAK2 TRIM10 TRIM58 TSPAN5 TSPO2 TYR UBAC1 UCP2 UROD UROS USP15 VEZF1 XK XPO7 YPEL5

Column: mr-31-27-s001.xlsx-Table_S2-HALLMARK_COAGULATION
Genes (138): A2M ACOX2 ADAM9 ANG ANXA1 APOA1 APOC1 APOC2 APOC3 ARF4 BMP1 C1QA C1R C1S C2 C3 C8A C8B C8G C9 CAPN2 CAPN5 CASP9 CD9 CFB CFD CFH CFI CLU COMP CPB2 CPN1 CPQ CRIP2 CSRP1 CTSB CTSE CTSH CTSK CTSO CTSV DCT DPP4 DUSP14 DUSP6 F10 F11 F12 F13B F2 F2RL2 F3 F8 F9 FBN1 FGA FGG FN1 FURIN FYN GDA GNB2 GNG12 GP1BA GP9 GSN HMGCS2 HNF4A HPN HRG HTRA1 ISCU ITGA2 ITGB3 ITIH1 KLF7 KLK8 KLKB1 LAMP2 LEFTY2 LGMN LRP1 LTA4H MAFF MASP2 MBL2 MEP1A MMP1 MMP10 MMP11 MMP14 MMP15 MMP2 MMP3 MMP7 MMP8 MMP9 MSRB2 MST1 OLR1 P2RY1 PDGFB PECAM1 PEF1 PF4 PLAT PLAU PLEK PLG PREP PROC PROS1 PROZ PRSS23 RABIF RAC1 RAPGEF3 RGN S100A1 S100A13 SERPINA1 SERPINB2 SERPINC1 SERPINE1 SERPING1 SH2B2 SIRT2 SPARC TF TFPI2 THBD THBS1 TIMP1 TIMP3 TMPRSS6 USP11 VWF WDR1

Column: mr-31-27-s001.xlsx-Table_S2-HALLMARK_IL2_STAT5_SIGNALING
Genes (200): ABCB1 ADAM19 AGER AHCY AHNAK AHR ALCAM AMACR ANXA4 APLP1 ARL4A BATF BATF3 BCL2 BCL2L1 BHLHE40 BMP2 BMPR2 CA2 CAPG CAPN3 CASP3 CCND2 CCND3 CCNE1 CCR4 CD44 CD48 CD79B CD81 CD83 CD86 CDC42SE2 CDC6 CDCP1 CDKN1C CISH CKAP4 COCH COL6A1 CSF1 CSF2 CST7 CTLA4 CTSZ CXCL10 CYFIP1 DCPS DENND5A DHRS3 DRC1 ECM1 EEF1AKMT1 EMP1 ENO3 ENPP1 EOMES ETFBKMT ETV4 F2RL2 FAH FGL2 FLT3LG FURIN GABARAPL1 GADD45B GALM GATA1 GBP4 GLIPR2 GPR65 GPR83 GPX4 GSTO1 GUCY1B1 HIPK2 HK2 HOPX HUWE1 HYCC2 ICOS IFITM3 IFNGR1 IGF1R IGF2R IKZF2 IKZF4 IL10 IL10RA IL13 IL18R1 IL1R2 IL2RA IL2RB IL33R IL3RA IL4R IRF4 IRF6 IRF8 ITGA6 ITGAE ITGAV ITIH5 KLF6 LCLAT1 LIF LRIG1 LRRC8C LTB MAFF MAP3K8 MAP6 MAPKAPK2 MUC1 MXD1 MYC MYO1C MYO1E NCOA3 NCS1 NDRG1 NFIL3 NFKBIZ NOP2 NRP1 NT5E ODC1 P2RX4 P4HA1 PALM2AKAP2 PDCD2L PENK PHLDA1 PHTF2 PIM1 PLAGL1 PLEC PLIN2 PLPP1 PLSCR1 PNP POU2F1 PRAF2 PRKCH PRNP PTCH1 PTGER2 PTH1R PTRH2 PUS1 RABGAP1L RGS16 RHOB RHOH RNH1 RORA RRAGD S100A1 SCN9A SELL SELP SERPINB6 SERPINC1 SH3BGRL2 SHE SLC1A5 SLC29A2 SLC2A3 SLC39A8 SMPDL3A SNX14 SNX9 SOCS1 SOCS2 SPP1 SPRED2 SPRY4 ST3GAL4 SWAP70 SYNGR2 SYT11 TGM2 TIAM1 TLR7 TNFRSF18 TNFRSF1B TNFRSF21 TNFRSF4 TNFRSF8 TNFRSF9 TNFSF10 TNFSF11 TRAF1 TTC39B TWSG1 UCK2 UMPS WLS XBP1

Column: mr-31-27-s001.xlsx-Table_S2-HALLMARK_BILE_ACID_METABOLISM
Genes (112): ABCA1 ABCA2 ABCA3 ABCA4 ABCA5 ABCA6 ABCA8 ABCA9 ABCD1 ABCD2 ABCD3 ABCG4 ABCG8 ACSL1 ACSL5 AGXT AKR1D1 ALDH1A1 ALDH8A1 ALDH9A1 AMACR APOA1 AQP9 AR ATXN1 BBOX1 BCAR3 BMP6 CAT CH25H CROT CYP27A1 CYP39A1 CYP46A1 CYP7A1 CYP7B1 CYP8B1 DHCR24 DIO1 DIO2 EFHC1 EPHX2 FADS1 FADS2 FDXR GC GCLM GNMT GNPAT GSTK1 HACL1 HAO1 HSD17B11 HSD17B4 HSD17B6 HSD3B1 HSD3B7 IDH1 IDH2 IDI1 ISOC1 KLF1 LCK LIPE LONP2 MLYCD NEDD4 NPC1 NR0B2 NR1H4 NR1I2 NR3C2 NUDT12 OPTN PAOX PECR PEX1 PEX11A PEX11G PEX12 PEX13 PEX16 PEX19 PEX26 PEX6 PEX7 PFKM PHYH PIPOX PNPLA8 PRDX5 PXMP2 RBP1 RETSAT RXRA RXRG SCP2 SERPINA6 SLC23A1 SLC23A2 SLC27A2 SLC27A5 SLC29A1 SLC35B2 SLC67A1 SLCO1A2 SOAT2 SOD1 SULT1B1 SULT2B1 TFCP2L1 TTR

Column: mr-31-27-s001.xlsx-Table_S2-HALLMARK_PEROXISOME
Genes (104): ABCB1 ABCB4 ABCB9 ABCC5 ABCC8 ABCD1 ABCD2 ABCD3 ACAA1 ACOT8 ACOX1 ACSL1 ACSL4 ACSL5 ALB ALDH1A1 ALDH9A1 ATXN1 BCL10 CACNA1B CADM1 CAT CDK7 CEL CLN6 CLN8 CNBP CRABP1 CRABP2 CRAT CTBP1 CTPS1 DHCR24 DHRS3 DIO1 DLG4 ECH1 ECI2 EHHADH ELOVL5 EPHX2 ERCC1 ERCC3 ESR2 FABP6 FADS1 FDPS FIS1 GNPAT GSTK1 HAO2 HMGCL HRAS HSD11B2 HSD17B11 HSD17B4 HSD3B7 IDE IDH1 IDH2 IDI1 ISOC1 ITGB1BP1 LONP2 MLYCD MSH2 MVP NR1I2 NUDT19 PABPC1 PEX11A PEX11B PEX13 PEX14 PEX2 PEX5 PEX6 PRDX1 PRDX5 RDH11 RETSAT RXRG SCGB1A1 SCP2 SEMA3C SERPINA6 SIAH1 SLC23A2 SLC25A17 SLC25A19 SLC25A4 SLC27A2 SLC35B2 SMARCC1 SOD1 SOD2 STS SULT2B1 TOP2A TSPO TTR UGT2B17 VPS4B YWHAH

Column: mr-31-27-s001.xlsx-Table_S2-HALLMARK_ALLOGRAFT_REJECTION
Genes (200): AARS1 ABCE1 ABI1 ACHE ACVR2A AKT1 APBB1 B2M BCAT1 BCL10 BCL3 BRCA1 C2 CAPG CARTPT CCL11 CCL13 CCL19 CCL2 CCL22 CCL4 CCL5 CCL7 CCND2 CCND3 CCR1 CCR2 CCR5 CD1D CD2 CD247 CD28 CD3D CD3E CD3G CD4 CD40 CD40LG CD47 CD7 CD74 CD79A CD80 CD86 CD8A CD8B CD96 CDKN2A CFP CRTAM CSF1 CSK CTSS CXCL13 CXCL9 CXCR3 DARS1 DEGS1 DYRK3 EGFR EIF3A EIF3D EIF3J EIF4G3 EIF5A ELANE ELF4 EREG ETS1 F2 F2R FAS FASLG FCGR2B FGR FLNA FYB1 GALNT1 GBP2 GCNT1 GLMN GPR65 GZMA GZMB HCLS1 HDAC9 HIF1A HLA-A HLA-DMA HLA-DMB HLA-DOA HLA-DOB HLA-DQA1 HLA-DRA HLA-E HLA-G ICAM1 ICOSLG IFNAR2 IFNG IFNGR1 IFNGR2 IGSF6 IKBKB IL10 IL11 IL12A IL12B IL12RB1 IL13 IL15 IL16 IL18 IL18RAP IL1B IL2 IL27RA IL2RA IL2RB IL2RG IL4 IL4R IL6 IL7 IL9 INHBA INHBB IRF4 IRF7 IRF8 ITGAL ITGB2 ITK JAK2 KLRD1 KRT1 LCK LCP2 LIF LTB LY75 LY86 LYN MAP3K7 MAP4K1 MBL2 MMP9 MRPL3 MTIF2 NCF4 NCK1 NCR1 NLRP3 NME1 NOS2 NPM1 PF4 PRF1 PRKCB PRKCG PSMB10 PTPN6 PTPRC RARS1 RIPK2 RPL39 RPL3L RPL9 RPS19 RPS3A RPS9 SIT1 SOCS1 SOCS5 SPI1 SRGN ST8SIA4 STAB1 STAT1 STAT4 TAP1 TAP2 TAPBP TGFB1 TGFB2 THY1 TIMP1 TLR1 TLR2 TLR3 TLR6 TNF TPD52 TRAF2 TRAT1 UBE2D1 UBE2N WARS1 WAS ZAP70

Column: mr-31-27-s001.xlsx-Table_S2-HALLMARK_SPERMATOGENESIS
Genes (135): ACE ACKR5 ACRBP ACRV1 ACTL7B ADAD1 ADAM2 ADCYAP1 AGFG1 AKAP4 ALOX15 ARL4A ART3 AURKA BRAF BUB1 CAMK4 CCNA1 CCNB2 CCT6B CDK1 CDKN3 CFTR CHFR CHRM4 CLGN CLPB CLVS1 CNIH2 COIL CRISP2 CSNK2A2 CST8 DBF4 DCC DDX25 DDX4 DMC1 DMRT1 DNAJB8 DPEP3 ELOVL3 EZH2 GAD1 GAPDHS GFI1 GMCL1 GRM8 GSG1 GSTM3 H1-6 HBZ HOXB1 HSPA1L HSPA2 HSPA4L HTR5A IDE IFT88 IL12RB2 IL13RA2 IP6K1 JAM3 KIF2C LDHC LPIN1 MAP7 MAST2 MEP1B MLF1 MLLT10 MTNR1A MTOR NAA11 NCAPH NEFH NEK2 NF2 NOS1 NPHP1 NPY5R OAZ3 ODF1 PACRG PAPOLB PARP2 PCSK1N PCSK4 PDHA2 PEBP1 PGK2 PGS1 PHF7 PHKG2 PIAS2 POMC PRKAR2A PRM2 PSMG1 RAD17 RFC4 RPL39L SCG3 SCG5 SEPTIN4 SHE SIRT1 SLC12A2 SLC2A5 SNAP91 SPATA6 SPMAP2 STAM2 STRBP SYCP1 TALDO1 TCP11 TEKT2 TKTL1 TLE4 TNNI3 TNP1 TNP2 TOPBP1 TSN TSSK2 TTK TUBA3C TULP2 VDAC3 YBX2 ZC2HC1C ZC3H14 ZNRF4 ZPBP

Column: mr-31-27-s001.xlsx-Table_S2-HALLMARK_KRAS_SIGNALING_UP
Genes (200): ABCB1 ACE ADAM17 ADAM8 ADAMDEC1 ADGRA2 ADGRL4 AKAP12 AKT2 ALDH1A2 ALDH1A3 AMMECR1 ANGPTL4 ANKH ANO1 ANXA10 APOD ARG1 ATG10 AVL9 BIRC3 BMP2 BPGM BTBD3 BTC C3AR1 CA2 CAB39L CBL CBR4 CBX8 CCL20 CCND2 CCSER2 CD37 CDADC1 CFB CFH CFHR2 CIDEA CLEC4A CMKLR1 CPE CROT CSF2 CSF2RA CTSS CXCL10 CXCR4 DCBLD2 DNMBP DOCK2 DUSP6 EMP1 ENG EPB41L3 EPHB2 EREG ERO1A ETS1 ETV1 ETV4 ETV5 EVI5 F13A1 F2RL1 FBXO4 FCER1G FGF9 FLT4 FUCA1 G0S2 GABRA3 GADD45G GALNT3 GFPT2 GLRX GNG11 GPNMB GPRC5B GUCY1A1 GYPC H2BC3 HBEGF HDAC9 HKDC1 HOXD11 HSD11B1 ID2 IGF2 IGFBP3 IKZF1 IL10RA IL1B IL2RG IL33 IL36R IL7R INHBA IRF8 ITGA2 ITGB2 ITGBL1 JUP KCNN4 KIF5C KLF4 LAPTM5 LAT2 LCP1 LIF LY96 MAFB MALL MAP3K1 MAP4K1 MAP7 MMD MMP10 MMP11 MMP9 MPZL2 MTMR10 MYCN NAP1L2 NGF NIN NR0B2 NR1H4 NRP1 PCP4 PCSK1N PDCD1LG2 PECAM1 PEG3 PIGR PLAT PLAU PLAUR PLEK2 PLVAP PPBP PPP1R15A PRDM1 PRELID3B PRKG2 PRRX1 PSMB8 PTBP2 PTCD2 PTGS2 PTPRR RABGAP1L RBM4 RBP4 RELN RETN RGS16 SATB1 SCG3 SCG5 SCN1B SDCCAG8 SEMA3B SERPINA3 SLPI SNAP25 SNAP91 SOX9 SPARCL1 SPON1 SPP1 SPRY2 ST6GAL1 STRN TFPI TLR8 TMEM100 TMEM158 TMEM176A TMEM176B TNFAIP3 TNFRSF1B TNNT2 TOR1AIP2 TPH1 TRAF1 TRIB1 TRIB2 TSPAN1 TSPAN13 TSPAN7 USH1C USP12 VWA5A WDR33 WNT7A YRDC ZNF277 ZNF639

Column: mr-31-27-s001.xlsx-Table_S2-HALLMARK_KRAS_SIGNALING_DN
Genes (200): ABCB11 ABCG4 ACTC1 ADRA2C AKR1B10 ALOX12B AMBN ARHGDIG ARPP21 ASB7 ATP4A ATP6V1B1 BARD1 BMPR1B BRDT BTG2 C5 CACNA1F CACNG1 CALCB CALML5 CAMK1D CAPN9 CCDC106 CCNA1 CCR8 CD207 CD40LG CD80 CDH16 CDKAL1 CELSR2 CHRNG CHST2 CKM CLDN16 CLDN8 CLPS CLSTN3 CNTFR COL2A1 COPZ2 COQ8A CPA2 CPB1 CPEB3 CYP11B2 CYP39A1 DCC DLK2 DTNB EDAR EDN1 EDN2 EFHD1 EGF ENTPD7 EPHA5 FGF16 FGF22 FGFR3 FGGY FSHB GAMT GDNF GP1BA GP2 GPR19 GPR3 GPRC5C GRID2 GTF3C5 HNF1A HSD11B2 HTR1B HTR1D IDUA IFI44L IFNG IGFBP2 IL12B IL5 INSL5 IRS4 ITGB1BP2 ITIH3 KCND1 KCNE2 KCNMB1 KCNN1 KCNQ2 KLHDC8A KLK7 KLK8 KMT2D KRT1 KRT13 KRT15 KRT4 KRT5 LFNG LGALS7 LYPD3 MACROH2A2 MAGIX MAST3 MEFV MFSD6 MSH5 MTHFR MX1 MYH7 MYO15A MYOT NGB NOS1 NPHS1 NPY4R NR4A2 NR6A1 NRIP2 NTF3 NUDT11 OXT P2RX6 P2RY4 PAX3 PAX4 PCDHB1 PDCD1 PDE6B PDK2 PKP1 PLAG1 PNMT PRKN PRODH PROP1 PTGFR PTPRJ RGS11 RIBC2 RSAD2 RYR1 RYR2 SCGB1A1 SCN10A SELENOP SERPINA10 SERPINB2 SGK1 SHOX2 SIDT1 SKIL SLC12A3 SLC16A7 SLC25A23 SLC29A3 SLC30A3 SLC38A3 SLC5A5 SLC6A14 SLC6A3 SMPX SNCB SNN SOX10 SPHK2 SPRR3 SPTBN2 SSTR4 STAG3 SYNPO TAS2R4 TCF7L1 TCL1A TENM2 TENT5C TEX15 TFAP2B TFCP2L1 TFF2 TG TGFB2 TGM1 THNSL2 THRB TLX1 TNNI3 TSHB UGT2B17 UPK3B VPREB1 VPS50 WNT16 YBX2 YPEL1 ZBTB16 ZC2HC1C ZNF112

Column: mr-31-27-s001.xlsx-Table_S2-HALLMARK_PANCREAS_BETA_CELLS
Genes (40): ABCC8 AKT3 CHGA DCX DPP4 ELP4 FOXA2 FOXO1 G6PC2 GCG GCK HNF1A IAPP INS INSM1 ISL1 LMO2 MAFB NEUROD1 NEUROG3 NKX2-2 NKX6-1 PAK3 PAX4 PAX6 PCSK1 PCSK2 PDX1 PKLR SCGN SEC11A SLC2A2 SPCS1 SRP14 SRP9 SRPRB SST STXBP1 SYT13 VDR
